Gene lists read by software from the paper's tables and supplementary files (Rummagene). Names were converted to human gene symbols, whatever the organism studied; row order is not kept.

Genes (47): CSTF2, PDS5A, POU6F1, TCF12, KDM5D, RFXANK, MSI2, MGA, TBP, ZNF333, MBTPS2, RO60, RIOK2, RFC2, GATA3, RBFOX2, FOXJ2, PHTF1, MYB, ZNF510, TCF3, HOXB3, KDM5A, SMAD2, NR1H3, RBBP9, HDAC8, ESRRA, RBM3, SNAI1, FOXJ3, CEBPG, GLYCTK, EDN1, LEF1, DHX36, ZEB1, MAPK1, ARID3A, STUB1, TRPS1, MAGEF1, ZBTB35, DDX43, GTPBP1, RUFY3, ZBTB43
Column: Table_2.xlsx-Mishra_Table_S2-Unnamed_10

Paper: PMC11211866
